Gene lists read by software from the paper's tables and supplementary files (Rummagene). Names were converted to human gene symbols, whatever the organism studied; row order is not kept.

Genes (12): ATG16L1 BID BSG CAD CARD8 CARD9 DUOX2 FRMPD2 HSPA1A MAPKBP1 MAVS NDUFA13
Column: rsob-4-140178.pdf-0-AAMP

Genes (10): NLRP1 NLRP12 NLRP3 OAS2 RIGI SOCS3 SSH1 TLE1 TRAF4 TRIM27
Column: rsob-4-140178.pdf-1-NLRC4

Genes (24): AAMP ATG16L1 BID BSG CAD CARD8 CARD9 DUOX2 FRMPD2 HSPA1A MAPKBP1 MAVS NDUFA13 NLRC4 NLRP1 NLRP12 NLRP3 OAS2 RIGI SOCS3 SSH1 TLE1 TRAF4 TRIM27
Column: rsob-4-140178.nxml--protein_name

Paper: PMC4281710
